Paper: PMC9822106 (part 95 of 178)
Source: Rummagene, which extracts columns of genes from supplementary tables. Genes are given as human symbols even where the study used another organism, and not in the table's order.

Column: pcbi.1010761.s009.xlsx-Epi_GEMs-V2934
Genes (44): PLCB1, CX3CR1, STX16, CTCF, ZNF274, TCF20, WDR82, GDAP2, ZNF92, TMEM192, CPEB2, RELCH, TRMT2B, NUSAP1, SCAF8, ZNF439, DOP1A, LPCAT4, MMP11, EPB41, STS, TM6SF1, PSMA6, MAN1A1, DIP2A, RHOV, ACTN1, KIAA0513, ZNF169, CLEC11A, MED15, TLR1, PARP6, TMEM273, RNF38, SETD5, GOLPH3, YPEL4, RAP1GDS1, EXOC4, CAPN15, KLRC1, LDLR, ZNF784

Column: pcbi.1010761.s009.xlsx-Epi_GEMs-V2935
Genes (48): MCOLN1, MMRN2, NFATC1, ST3GAL1, SUGP2, PATJ, VRK3, TCTN3, TNFAIP2, CDC14A, DCAF5, PM20D2, N4BP2, ARHGEF11, GPAT3, KCNJ2, PHF2, KIF21B, SLC25A36, FAM219B, CSNK2A2, FASTKD5, RIC8B, USP24, KAT6B, MAN2C1, RRP12, TDRD3, GCNT2, INO80D, ANAPC1, LRP2BP, KRT75, PIGG, GKAP1, MED23, RSAD2, ZMYM5, LRRC25, TMEM135, SEMA6B, CDK5RAP1, TBL1X, BOLA2B, GPX1, FNDC3A, STRADA, SECISBP2L

Column: pcbi.1010761.s009.xlsx-Epi_GEMs-V2936
Genes (44): ZBED5, VPS11, MOB1B, SUPT6H, CYB5D2, SUCO, CTSS, IL2RB, SPEF2, DYNC1LI2, TRAPPC8, C3orf62, SLC38A9, SOWAHD, DGCR6, PUS10, TASOR2, LETMD1, ZNF7, WDR48, ANKRD42, WDR59, RGL4, CCDC97, ATXN1, ANKHD1, KIF13B, RHBDD1, DSC2, ZNG1E, D2HGDH, PGBD4, TMEM244, ZSCAN25, CIART, PDLIM4, TBC1D14, RYBP, CCDC144A, POFUT2, RPRD1A, PPP1R12B, URI1, CYP3A5

Column: pcbi.1010761.s009.xlsx-Epi_GEMs-V2937
Genes (49): DUSP10, TMTC2, TRPM7, MMD, CD6, CNEP1R1, SBSN, CREB1, ZNF280C, SFR1, NUDT16, CBX4, PARP8, RANBP6, H4C16, SGSM2, KIR2DL1, ARRDC3, ERCC5, DZIP3, NECTIN2, CDK11B, TOP3A, DMXL2, TRIM23, SP2, REV3L, NUDCD3, BRICD5, LAMC2, RFX3, ZNF282, SETD2, ZBTB40, PLCH2, NBL1, TMEM143, CYB561D2, ERP27, RANBP10, DTNBP1, SOX9, AP1G2, HBA2, UBN2, ITGB8, ACTA1, NT5C2, DRC8

Column: pcbi.1010761.s009.xlsx-Epi_GEMs-V2938
Genes (48): OTULIN, ZBTB25, TBC1D19, KRT80, SELENOP, SLC38A12, DSTYK, TBP, SGSH, KIAA1143, WDFY1, USF3, FKBP15, SLC23A2, HEXD, TMEM33, ITGB4, ZBTB41, GIPR, WDR37, RBM41, NAMPT, TMCO6, TRAPPC5, KPNA2, REXO1, TMEM127, POFUT2, NRP1, ZNFX1, CERT1, ZNF80, TLR5, PHKA2, ATP1B3, CHD1L, DDI2, CALD1, ZBTB44, PLCE1, TFCP2, FSTL1, TNNC2, KIF13A, MPZ, OXSR1, DOT1L, HSPA1L

Column: pcbi.1010761.s009.xlsx-Epi_GEMs-V2939
Genes (47): SLC7A11, CUL5, LRIG2, C1orf56, NFKBIB, PPIC, DIO2, IGFBP2, KRI1, CLMB, SDCBP2, FAM13C, POFUT2, SETDB1, STRBP, UBR3, BCL2L1, IER5L, TSPAN2, S100A13, PROX1, STAM2, MFGE8, ACSS2, CNNM2, ORAI2, RAB33B, ZNF101, TUG1, PCIF1, KDM1B, ASPSCR1, ZNF516, ITGAX, YBEY, GNG4, MED13L, BANP, ZNF253, NEDD9, TRIM13, RIF1, PPBP, SMPD1, RIT1, ZNF738, POM121C

Column: pcbi.1010761.s009.xlsx-Epi_GEMs-V2940
Genes (41): USP7, AK9, SERAC1, CYP1B1, ASNS, KCNMA1, TANGO2, GSTP1, STS, CHN2, ZNF550, ZNF773, ZNF236, NDE1, UBE4A, GSE1, SBF2, CYBRD1, IPMK, IFNG, PNPLA2, KLHL25, ZNF701, IGFBP7, HGS, MMRN2, HPS4, CTSD, ST3GAL2, POGLUT1, ABCA4, UXS1, STAT6, S100A11, LIMK1, UBR5, STAG3, OBI1, RASA2, MNT, SIRPA

Column: pcbi.1010761.s009.xlsx-Epi_GEMs-V2941
Genes (45): ZFP90, SMKR1, SEL1L3, PAXBP1, CENPV, GRK5, LCN2, TRMT10C, NOL10, SPG11, PCNA, ASAP1, VMAC, NR4A1, TIMP3, TARBP1, DHX58, TCEAL9, ARMCX5, CCDC142, ITGB8, KAT6B, HTRA1, DOT1L, LRIG1, HPS1, FAM53C, CSNK1G3, C6orf47, LTN1, AK9, TMEM33, CRABP2, POLR2A, MYC, RAPGEF3, ENO2, WDR76, ZSWIM9, RELCH, ZNF506, TCOF1, MTMR9, SAXO6, EXOC3

Column: pcbi.1010761.s009.xlsx-Epi_GEMs-V2942
Genes (44): SLC38A10, KRT8, LYRM7, CRABP2, ACTR3B, RHOB, KDM5C, GJB2, DUSP1, ADAMTS1, C1QTNF3, ESF1, SSBP3, CCDC30, TBC1D20, ZNF236, SF3A1, SLC25A36, ZNF211, C19orf38, NFATC2IP, TMEM229B, CMTM8, DENND2D, ARIH1, MSL2, USPL1, ZNF142, PERP, DIAPH2, ZNF445, ATG16L1, IGFBP6, MAP3K7CL, CHM, SLC18B1, TRIB3, ASXL2, ITGA6, MSL1, S100A2, CARNMT1, BRAF, ITPR1

Column: pcbi.1010761.s009.xlsx-Epi_GEMs-V2943
Genes (46): ZNF652, KIAA1143, B3GNT7, STMN1, CEP85L, UBR4, SMG5, TIRAP, HELB, SPATA2L, FAR2, PMAIP1, ZNF770, TCFL5, PSEN1, MLLT11, DNAJA4, MBTD1, MAP2K4, CEP192, ZNF559, TRIM58, OCEL1, HOOK3, AGO1, NUAK1, THADA, S100A7, TTLL4, SCAPER, POLRMT, TUBD1, ITFG2, NCR3, DDIT3, USP25, TSHZ2, SYS1, PAN3, NDRG2, DENND6B, USP35, NFAT5, COX18, PDPK1, IL33R

Column: pcbi.1010761.s009.xlsx-Epi_GEMs-V2944
Genes (44): IL1RN, EDEM1, NUFIP2, ZNF707, TRIM46, ITGB8, KDM2B, ARMCX3, LFNG, FIG4, DLG1, WDR44, ZNF821, PLAT, RHCG, IL3RA, GFOD1, CPE, ESYT2, IRF5, ZNF75A, KIFC2, PDE12, PELI1, MAP3K5, CLEC2D, NFATC1, STXBP5, NPAT, PID1, MYC, GUCY1A1, ZNF318, LMTK1, RGS13, MIDN, NVL, XRN1, H3-5, NACC2, VPS52, PDPN, SPTY2D1, CCDC14

Column: pcbi.1010761.s009.xlsx-Epi_GEMs-V2945
Genes (43): METTL16, UBR4, NUDT16, CNBD2, H2AC25, MME, ZNF573, ZNF808, PILRB, INTS4, WDFY3, VMAC, ANGPTL4, ANKRD42, NUP153, SLC38A10, TRRAP, LRFN1, POLM, MORC3, HELB, TMLHE, H2AX, RYBP, EHF, SIDT2, FHIT, KDM6A, ZNF516, TTPAL, GTPBP10, CLIC3, IER5L, CSNK2A2, RERE, MLH3, H1-4, RIT1, ZNF155, ID1, CLEC5A, KLRF1, CYSLTR1

Column: pcbi.1010761.s009.xlsx-Epi_GEMs-V2946
Genes (46): PCNX1, ELL, CCL11, RPP21, CUL2, S100A14, RAD51D, ADNP2, ETV7, SPINT2, HUWE1, FDCSP, USE1, KIF2A, GADD45G, AZI2, USP35, TAPT1, MEF2A, NUP50, ETV6, ZNF687, RNASEL, UNK, TRAPPC8, D2HGDH, STK32C, SEMA3C, TTC7A, WDR6, FBXO48, N4BP2, IFIT3, MED17, PRMT9, KBTBD7, H3C10, CLNK, FNDC3A, LPAR2, CPE, ZNF33A, SIPA1L3, KLHDC4, FCGBP, HOXB4

Column: pcbi.1010761.s009.xlsx-Epi_GEMs-V2947
Genes (46): PTCH2, SLC43A2, ARFGEF1, H2BC21, RABGEF1, MAPK8IP3, MEF2C, ADCK1, INSIG1, CSAD, PREPL, LZTR1, IGFBP2, RECK, ANAPC1, KRT17, SAXO6, CPNE2, MYEF2, H1-0, TASOR2, CDKN2A, EZH1, MTMR3, PCGF3, LRIG1, RMDN2, ANKAR, HMGCR, IPO8, PLVAP, ZBTB34, SDR39U1, PMAIP1, ACER3, BCDIN3D, ZNF80, TUBB2A, RAB2B, RHOU, OAS3, ARRDC4, SMAGP, NUP153, CCL28, NOSTRIN

Column: pcbi.1010761.s009.xlsx-Epi_GEMs-V2948
Genes (43): FBXW8, ENTPD4, TMPRSS6, LIMD1, ZNF397, ADTRP, DENND11, GBA2, RAB9A, MAML2, JSRP1, DHRS1, SOCS5, RPAP1, RASD1, RETREG1, CXCL2, PRKRIP1, KCNMA1, POLR2M, ZNF274, FHIP1B, DCLRE1C, STN1, RPS6KB1, ZNF510, LRRC8D, PPFIA1, RMDN2, TBC1D25, MME, NCDN, CASS4, CLDN14, ACTN1, TOPORS, PPM1A, STRIP1, NTNG2, WWTR1, TMEM167B, MAGT1, KIAA1143

Column: pcbi.1010761.s009.xlsx-Epi_GEMs-V2949
Genes (48): ZNF808, HMG20A, EBF1, ZNF142, GSE1, TDRD9, CCL8, ABCA2, CYB5D1, SNX14, PLVAP, RAB27B, NR3C1, GABARAP, ZNF585A, CLEC12A, ATMIN, ANO9, PRMT9, MGLL, GCNT2, ESAM, ASPM, BBS2, ZZEF1, GABPB2, VPS45, ZNRF1, ANKRD22, TBP, CHM, AGPAT3, B3GALT4, METTL18, CASD1, TRIM39, ZNF74, THY1, CRTC1, YTHDF1, SORT1, CDH13, SESN2, MEGF9, AP3S2, IL33R, BTBD9, NECAP1

Column: pcbi.1010761.s009.xlsx-Epi_GEMs-V2950
Genes (42): SLC71A2, TUBGCP6, WDSUB1, F2R, MRPS31, CPSF7, SENP3, ZMIZ1, RABGAP1, GRAMD4, BCDIN3D, ATP11A, PHF2, UCHL1, CAPN12, COQ7, SNTB1, PACS1, CTSL, APOBEC3G, C2, ACYP2, SRBD1, MED16, PHC2, CHN2, ACSL1, BBS9, SPRR2D, GALNT7, ENC1, SENP6, CIC, IL6ST, PROSER3, ZBTB26, SGPP1, MDK, SESTD1, OVOL1, DUSP16, GMPR

Column: pcbi.1010761.s009.xlsx-Epi_GEMs-V2951
Genes (47): FAM111A, ZNF507, ARHGEF37, SLC36A4, DPF3, FAM162B, IL17RB, WASHC4, ADM5, CDKN1A, POM121C, ZNF33A, FABP5, ZNF721, NSUN5, SLC25A36, AGO1, ZNF514, DIS3, RREB1, ZNF141, KLF7, ZNF527, MT1E, FLOT2, ZNF317, PTCD3, ZNF687, SFI1, SPI1, MED23, CD33, SYK, NPIPB15, ELAPOR1, SYTL3, CBR4, IL17RA, PDZD8, LAMA4, KLHDC10, D2HGDH, EHMT1, LTB, ENPEP, RIC8B, NFKBID

Column: pcbi.1010761.s009.xlsx-Epi_GEMs-V2952
Genes (47): PLCXD1, MCM7, VWA1, NLK, TYW1B, SLC51A, WDR5B, LIMA1, UPP1, SLC60A2, COG8, CPNE2, PRSS8, ZNF569, BRPF3, ARHGEF2, TMEM168, METTL18, RPL3, RAB27B, CSKMT, SNIP1, HS3ST3B1, NR4A2, FBXW7, APOA1, PHC1, EGLN1, HAS1, WDFY4, ZBTB21, SCRN2, SNCA, BRCC3, CHM, STXBP6, RPS6KA5, KLHL12, MED17, CLOCK, DENND1A, ZNF26, CIDEB, ATP9B, NIPAL3, SLC7A5, TTC9

Column: pcbi.1010761.s009.xlsx-Epi_GEMs-V2953
Genes (44): NXF1, RGPD5, CARD11, ZNF211, LRRC58, TRIM5, SMCO4, EDEM1, MFHAS1, ZNF10, C2orf76, XPA, SLC26A2, PHKA2, UBOX5, PDK1, STK11, VEZF1, ZNF184, CPD, ATXN1, CNBD2, BRD1, INAFM1, ADM5, ZBTB34, ZNF236, PWWP2A, STK38L, PAQR6, TCAP, TAB2, DOCK11, ZNRF1, CDK19, PPP1R3E, RNF220, CDK5RAP1, TTPAL, CCNL2, ZMYM6, TSPAN1, H2BC21, PRDX1

Column: pcbi.1010761.s009.xlsx-Epi_GEMs-V2954
Genes (42): LIN37, SFI1, RNASEK, ANAPC1, FBLN7, HPGD, KLF4, SIK3, ITGA10, SLC6A6, GPAT4, SHTN1, CDKN2AIP, NCOA4, TRMT1, TMEM144, CLDN4, PPIF, IFIT1, FBXO28, FCGR2A, CES2, RND3, APOL2, ZNF628, RASA1, CCL19, DHFR2, RNF169, C2CD4B, PPOX, IREB2, ANKRA2, CCL2, EP300, MTMR12, SPINK6, CENATAC, BRWD3, EPC2, SOCS5, DYRK1A

Column: pcbi.1010761.s009.xlsx-Epi_GEMs-V2955
Genes (42): CCDC180, LMTK1, STRN4, TMEM144, TRRAP, INTS1, SLC9B1, NRF1, SHPRH, TBC1D24, NEIL1, RAB31, PANK2, GMCL1, DSC3, USP9Y, LAMB2, FRMD8, MMP9, CAVIN3, DCP1A, HERC6, ELP2, MSL1, SLC25A45, SH2D3C, CPNE8, BHLHE40, MYL1, ANGPT2, KLHL8, C2CD5, SLC36A1, FBLN5, SLC31A2, NACA2, BLTP2, NBPF20, MYO5A, KLHL26, WDFY3, YTHDC2

Column: pcbi.1010761.s009.xlsx-Epi_GEMs-V2956
Genes (45): KIZ, SAMD4A, ASXL2, FAM76A, NATD1, HELZ, SLC23A2, RPA4, UBXN11, CAPN15, SPSB2, MT1G, TIMP2, CPNE7, RPUSD2, CC2D1A, NKAPD1, LPAR5, LRRC26, CCDC28A, SLC4A8, C19orf47, AASDH, EP400, ZNF92, RNF111, ESR2, STAT5B, GATAD2A, LMNB1, CENPF, TCF7, XYLT2, ARHGEF26, PRMT7, E2F3, NIBAN2, HVCN1, SKIC2, MID1IP1, USP21, FOXJ2, RASD1, SOCS1, TFEB

Column: pcbi.1010761.s009.xlsx-Epi_GEMs-V2957
Genes (45): HPS3, ERAP1, CRADD, IL11, SCRN2, RANBP10, GNL3L, DDHD2, TMEM140, LMNA, OSBPL5, ARHGEF9, LIPT2, SETD2, RBM48, PEX1, ULK1, HIVEP2, ASPSCR1, C1R, TMEM191B, WDR27, ATP13A2, IER2, CD3G, SMCO4, WNT5A, ZBTB35, NFKBID, MRPL1, MNT, FGL2, FEM1C, PANK2, FBXW4, ZNF440, MROH8, BROX, TUT1, TNIK, ZNF784, ZC3H6, IQCN, TGFBR3L, ZNF692

Column: pcbi.1010761.s009.xlsx-Epi_GEMs-V2958
Genes (45): ESCO1, CDYL2, PRG4, FMR1, SMURF2, MTMR6, ANKMY1, SENP1, FBXO44, KRT7, FUT4, USP4, KLHL20, TANGO6, AGFG1, SSH1, BRWD3, STAM2, ARMH1, TBC1D25, SCAF4, SOS2, ATXN1L, DHX34, TUBB4B, FOXP3, HARBI1, STIM2, DYNC2I1, TMEM144, NR4A1, NEK9, RC3H2, PELI3, NPRL2, MAU2, PHF7, MAD2L1, HINFP, CAPN7, ABHD2, PRXL2A, SLC10A7, PHTF1, SPRTN

Column: pcbi.1010761.s009.xlsx-Epi_GEMs-V2959
Genes (45): TESC, NUP43, CXCL8, OAS2, SEZ6, RBM12, COX7A1, PIK3C2A, KDM5C, NPPC, MYL5, FASTKD5, ITGA6, FAM193B, TAGAP, BEND7, ZNF148, COL10A1, CCNYL1, SDE2, LPGAT1, CEP170, ZBTB35, AHNAK2, SLC36A1, ALG11, BORCS6, ZXDA, ZCCHC7, STK38, CD302, LIN37, NR2C1, MIGA2, EHF, RTP4, SLC16A4, PIP4P2, SETD2, KIF5C, ADAT1, MTO1, MBD2, CCDC71L, PTMA

Column: pcbi.1010761.s009.xlsx-Epi_GEMs-V2960
Genes (42): SLC2A6, RBM27, PYGO2, CDAN1, ANO9, RARRES2, TMEM91, SOAT1, TUT1, RFX1, IVNS1ABP, LRRC8D, SLC6A16, CA11, CHRNB1, IRAK3, GCC1, DZIP3, LAMC1, CENPW, ARL11, MEF2D, SFMBT2, ABCA1, MCM3AP, SARDH, ZNF829, BHLHE40, TCAP, ITIH5, POLR1F, ARL4C, TRIM73, ZNF683, MAPRE2, CERK, MMGT1, STK32C, UPK1B, VPS13A, NFIL3, HMGCS1

Column: pcbi.1010761.s009.xlsx-Epi_GEMs-V2961
Genes (46): HDAC10, CTSV, CRTC2, EXOC8, PRR14L, TASOR2, IFI27, USP25, ADH7, ENC1, PDK1, PCNX4, ZNF552, RAP1GDS1, CEP78, CMTR2, KBTBD11, ACER3, BRF1, CCR7, TFPI2, AKAP8, TAS2R4, ZNF644, UBXN2B, EGLN1, IFI30, PABPC3, RLF, KIAA0513, CWC25, LILRB2, THEM4, SCG5, FAM110D, HCFC1, DENND2C, L3MBTL4, ZNF510, ZFHX3, PSPC1, VEZF1, MACIR, PCGF3, PRRT3, S100A9

Column: pcbi.1010761.s009.xlsx-Epi_GEMs-V2962
Genes (47): IGFBP7, CEP128, ZBTB11, DSTYK, CXADR, H2BC15, DGLUCY, TMPRSS11D, KMT2C, ZNF468, C5orf63, CCDC71L, TNS2, CYP2R1, NUDT17, NPIPB5, AGPAT3, ACACB, APC, NUP98, DXO, CXCL3, FAM8A1, DDX60, CYB5D1, KRABD2, NSUN3, NEU3, KIAA0930, PRR14, SAMD8, PILRB, PAQR7, TSC22D2, NDRG2, BOD1L1, TIRAP, ZNF480, MRPL1, ZNF12, C3orf62, PCIF1, CLEC2D, RBM48, CHST15, ZNF184, CCDC88A

Column: pcbi.1010761.s009.xlsx-Epi_GEMs-V2963
Genes (43): PRR12, LACTB, AGA, PCNX2, MILR1, POU2F2, SLC23A2, CENPL, EXOC1, NEO1, FBXL17, CALML5, COL5A3, ZFYVE26, PLEKHM1, ADAMTS4, AP1AR, WDSUB1, HIPK3, TRAFD1, SERINC5, WASHC4, ZNF585B, KLHL26, CXCL16, XPO1, STARD3, CCND2, RUFY1, TFE3, HAVCR2, WDR27, TMEM91, IL6R, XRCC4, DSTYK, GTF2H2C, FHL1, NCF2, NEU1, SAMD1, TMEM154, TRIB2

Column: pcbi.1010761.s009.xlsx-Epi_GEMs-V2964
Genes (44): DUSP18, FNDC3B, R3HDM2, C1GALT1, EZH1, RETREG1, KLHL26, FRMD4B, CCDC146, PRKRIP1, ARSB, GPCPD1, NUDT19, NCOA3, XPO6, BCL2L1, ARIH2, SEMA3C, TMEM87B, D2HGDH, CCDC186, HERC1, YTHDC2, NFKBIB, PPP1R3D, MED23, KRT5, C3orf62, DNHD1, ZNF253, AGFG2, NHLRC4, DNAJC5, ZNF331, CCDC14, BORCS5, SAP30, SERINC5, TMEM140, DCUN1D1, ZNF845, ZMYM5, SBF1, TMEM107

Column: pcbi.1010761.s009.xlsx-Epi_GEMs-V2965
Genes (40): RDH5, NUP58, POC1B, SMARCA2, MTMR12, NBPF19, TUBD1, ELMO2, ZNF333, ADGRF5, CPEB3, DENND2C, SCO2, FGD3, ZSWIM6, SHC1, PLK2, FBXO33, CCDC50, LGALS3, C19orf33, CEP78, CNKSR3, TMEM41B, COCH, SERPINA1, UVSSA, PSD4, NT5C2, ZNF778, GTF2H2, POGLUT1, ARMCX5, GPATCH2L, NSUN3, RMND5A, DENND4A, ANPEP, GAPDH, HMBOX1

Column: pcbi.1010761.s009.xlsx-Epi_GEMs-V2966
Genes (45): CENPB, CEP290, TAB3, SERPINE1, CNNM2, RFLNB, LAMB1, PBXIP1, BMF, TRAPPC11, CDH6, FBXO11, GEMIN7, RNF169, NUP160, ZNF302, TGM1, MORN3, C16orf54, POU2AF1, RABL2B, EXOC1, PRSS23, ARMCX5, COL1A1, RALGDS, ZNF683, NCDN, RAMP1, FOXJ3, EME2, SLC2A1, USP9X, CEP295, ZFYVE27, ZNF736, TRMT1, PAQR6, GREM1, PCDH1, SIGLEC10, SPARCL1, HEATR5B, ANKRD52, KANSL2

Column: pcbi.1010761.s009.xlsx-Epi_GEMs-V2967
Genes (44): CENPT, KIF5C, CNOT8, LGMN, RNF216, CLDN10, ZNF502, DMKN, PLIN2, MAPK11, DAPK1, GRAP, IREB2, IER3, CLEC11A, TGFBRAP1, SH3YL1, MAD2L1, TRAPPC14, ZBTB7B, WWC3, CALML3, LEMD3, C19orf47, ETFBKMT, STRN4, MCM3, GXYLT1, ZNF548, ATP10D, BRD10, PPP6R1, ERGIC1, APOE, CALCRL, INPP5K, MARCKS, HPGDS, CGRRF1, CNPPD1, TAB2, SLC9A9, GOLM2, PARP10

Column: pcbi.1010761.s009.xlsx-Epi_GEMs-V2968
Genes (45): FBXL3, EML4, NAF1, RAD54L2, ZNF586, GPR137B, DGKQ, KDM6A, SPAST, CAPG, CEP78, ZBTB34, ABCA1, ADAMTS1, COA6, STXBP2, CD200, ZNF266, PIM2, ORC4, ZNF441, TIGD7, CNST, H4C5, NPTN, ALDH1A3, NPEPPS, ZNF526, CAV2, DNAAF2, METTL8, HDIP1, PRCP, C1orf21, CCDC159, NEDD9, KDM4C, APP, EXD3, CLASP1, ZNF180, CDK6, PUS7L, SLK, FAM76A

Column: pcbi.1010761.s009.xlsx-Epi_GEMs-V2969
Genes (48): LAMB3, TUBE1, TAOK1, CEP290, POU2F2, PYGO2, LRRC14, ARMCX5, ANKZF1, HOOK3, C16orf54, TLE4, APOLD1, EFNA5, NAP1L5, MAGEH1, TUBGCP2, TOX2, PDGFA, ZNF487, AEBP2, ZNF879, RUFY2, C1orf174, SMG6, FAM184A, SELENOM, XPO4, AGGF1, ELAPOR1, ZNF75A, MBD2, NCF1, SLCO4A1, CUL4A, SP2, JHY, HARBI1, BCL11A, SMPD3, NPIPB15, TRUB1, RYBP, METTL16, TDP1, AKNA, CLDND2, TMEM164

Column: pcbi.1010761.s009.xlsx-Epi_GEMs-V2970
Genes (44): MAPK11, RHOB, ZNF699, ZNF227, DNMT3A, MIIP, TAPT1, GAN, DUSP18, FBRS, PANK4, TTC39B, TAF1A, TMEM176B, HAUS2, SGK3, FNDC3A, C19orf38, SECISBP2L, LRIG2, PTPN12, CDC42EP3, CEP120, KRT15, CNFN, ARB2A, SLC25A44, RAB3GAP1, PEX6, GTPBP2, STAT5A, SLC38A10, PARP16, SMYD4, STAM, SMAD1, MTERF1, LRRC37B, MFGE8, MAN2A2, SRGAP3, PTGIR, RBP7, KLC1

Column: pcbi.1010761.s009.xlsx-Epi_GEMs-V2971
Genes (45): LYPLAL1, ZGLP1, FBXO38, ABCA5, SRBD1, NAIP, PURB, KLHL8, CSF2, GPS2, HSPB1, DAPK2, FAM184B, SCAF4, MED15, CPNE2, YLPM1, ZNF124, ATP5MGL, GBA2, SLC8B1, ABCG1, ZNF708, TMEM65, STK36, KICS2, DIP2A, MICB, TNFSF15, DENND4C, IL2RB, CLCA2, UGGT1, C2CD2L, ERN1, SP2, MAST3, APP, SNX27, GTPBP10, ANKRD37, SMG7, SETDB2, TRIM5, EHMT2

Column: pcbi.1010761.s009.xlsx-Epi_GEMs-V2972
Genes (45): MSC, ITGA9, TPPP3, ETV2, ASXL2, BCAS4, NAB1, FLVCR2, MFSD11, KRT15, SGSH, WDR27, HSPA1B, ZNF563, GAK, PRR5, CYSLTR1, OBI1, SERF1A, WDFY3, RMND5A, IL17RA, ARMCX5, MAFK, TBXAS1, ZNF180, ZBTB18, POLR1F, ULK2, FLCN, CLK4, IGHMBP2, STRIP1, ZNF430, EFNA1, TNFAIP2, CYP24A1, ACAA2, OPRM1, CDC42EP4, DDX39B, RALGAPA1, BORCS6, EEF1G, GBA2

Column: pcbi.1010761.s009.xlsx-Epi_GEMs-V2973
Genes (43): TADA2B, MTMR10, CPPED1, KIF21A, ATXN3, ZFP62, BCL2, KLHL8, ITGAE, BKGD, HYPK, CDK17, UBE2Q1, SAMTOR, PLEKHO2, TRPM7, TNNT3, HUS1, POFUT4, TAF1A, SLC43A1, KLHL28, SOX4, FOXK1, LIMK1, TOX2, SAXO6, MIEF1, EP300, HELZ2, ITGA10, TUBGCP4, SOAT1, KCNJ2, SLC16A13, RFX3, TXNRD1, C2CD3, ARHGEF40, ZNF48, KBTBD2, PIK3C2B, ZNF780A

Column: pcbi.1010761.s009.xlsx-Epi_GEMs-V2974
Genes (45): DKK3, DDX3Y, PANK4, RHOJ, SLC35E3, ACBD4, CCDC18, C5orf63, FAM193A, MAGEE1, SLC33A1, RASGRP3, LYRM1, ARB2A, SC5D, FCHSD1, ZNF468, ABHD18, TAB3, ERCC6, C21orf91, CLMB, XPNPEP3, SENP7, CBFA2T2, MTHFSD, SNAI2, TAF1C, EHMT2, CNOT8, NELL2, XPO4, SGPP1, SLC38A9, DNASE1, ST3GAL2, STC2, KRT75, MICAL3, CPLX1, SRRT, PIK3R1, AP2B1, STAT2, U2AF1L4

Column: pcbi.1010761.s009.xlsx-Epi_GEMs-V2975
Genes (48): GAPDH, MEF2D, BORCS6, KSR1, CDC42EP3, CDYL2, RAP1GDS1, HES1, RRP12, CACNA2D4, CLCA2, EMP2, TANGO2, NNT, PGLYRP2, DNASE1, EHBP1L1, UBA7, SLC16A6, CLMN, POSTN, RTN1, ZNF354B, KLHL3, LCE3D, FYCO1, KIF2A, LDLRAP1, RAB20, C15orf40, RNF113A, TIPE1, KIAA0040, TCHP, C17orf67, ARB2A, KIAA1958, FAABTP, NAA40, KIF13A, ZNF292, FOXN2, GPS2, ANGPTL4, RAB9A, GGA2, DNAJA4, HIP1R

Column: pcbi.1010761.s009.xlsx-Epi_GEMs-V2976
Genes (40): RABGEF1, RNASEL, SHISA2, CEP350, CCDC144A, CST1, NFKBIB, AGO4, PDLIM3, STX16, DDX10, TVP23C, H2AC25, GABBR1, RSKR, DENND11, TRIM4, ZBTB24, ATP5MGL, NNT, STX1A, DHFR2, NBPF14, TENT4A, PIK3CB, CA2, METTL16, DCTN4, CTTN, AFAP1L2, MON1B, TAB3, ATG16L2, PCNX1, CHSY1, TPCN2, SLC26A2, INTS4, RIT1, NUAK2

Column: pcbi.1010761.s009.xlsx-Epi_GEMs-V2977
Genes (43): MMP25, POLM, SOCS1, CXADR, PRKCA, ULK4, PPIL2, LYST, TMEM71, CDYL2, LPGAT1, RBM43, SLC9A6, SMIM22, CCDC174, TCEANC2, PMEPA1, DGCR8, KLRG1, DUOX1, DPF3, NPIPB4, IER3, R3HDM2, HMOX1, RNF141, FST, PHC2, KIF20B, ZBTB39, LMCD1, SP4, RABEP2, SSBP2, LILRA6, ZBTB37, MLH3, IKZF4, FAM110A, FCHSD2, CCDC9, SMG5, STX12

Column: pcbi.1010761.s009.xlsx-Epi_GEMs-V2978
Genes (42): ATP7A, PTGES, STAG1, MYO1F, PIDD1, TNNI2, DDX10, EPG5, TOB2, PBRM1, CYSRT1, BLTP2, MAU2, BRSK1, CDK10, DNAJC27, CCDC97, PTPN9, ETV3, EP300, LOXL1, PPP1R3E, RAPGEF1, ARID3A, CCND2, SYNJ2BP, HOXB3, PEX1, SPIDR, MRNIP, UBE2G2, DHX38, FAR1, ECM1, IKZF5, ZNF316, ING1, GRIPAP1, DDX39B, MAP9, COL6A3, BBS9

Column: pcbi.1010761.s009.xlsx-Epi_GEMs-V2979
Genes (42): PHLDB3, PRMT9, CDH5, DCLRE1C, GFOD1, ZNF417, SAMD4A, GUCY1A1, DENND1B, TMEM88, DTX3, PEX6, FIG4, FBXW7, AQR, ABL2, GNL3L, DHX34, PECAM1, PTMA, MME, ZBTB21, CAVIN2, SEC31B, SLC6A6, ACE, THAP6, EXOC4, FXYD3, TYK2, MGP, SPRY1, HYCC1, ZNF7, DTHD1, FRAT1, TIPARP, TMEM41B, CPEB2, FBXO34, SHC1, CCDC71L

Column: pcbi.1010761.s009.xlsx-Epi_GEMs-V2980
Genes (43): CTSV, SIDT2, IGFBP6, ZKSCAN2, BCL6, GALK2, FXYD1, PLTP, SLC25A42, FBXO11, GK5, CXCL12, BCAM, STAM, MARK2, GJA4, SLMAP, PRDX1, TNS2, SAP30, WDR7, ACP5, SNRNP48, CCN5, KLHL3, CYSRT1, NCBP3, ACTA1, RAD51B, ARHGEF15, GABARAPL1, PDLIM4, LRIF1, KREMEN2, MAP1LC3A, TMLHE, CEBPA, WDR82, NF1, LUM, INPP5A, AP5M1, MICAL3

Column: pcbi.1010761.s009.xlsx-Epi_GEMs-V2981
Genes (44): ZNF764, TASOR, SRRT, SH3TC1, PRKCD, MBOAT7, STAT5A, GATAD2B, PLAU, KLHDC1, UVRAG, PHKA2, ZNF707, XBP1, ZBTB37, FOSL2, FBXO46, CCDC82, TSPAN13, TUBB, ZNF136, PIBF1, FLT1, APP, ZNF875, NTNG2, TUBGCP4, ZMIZ1, PILRB, CUL9, IRF5, CXXC1, APCDD1, SLC38A10, KRT19, HSPB1, POU3F1, DUSP16, TCF7, POLR1F, KRT6C, TTN, NDRG1, APOL1

Column: pcbi.1010761.s009.xlsx-Epi_GEMs-V2982
Genes (42): FBXL20, NRAS, RUBCNL, TOPORS, PPP1R12C, KMT5B, RNF19B, IFFO1, RPL7, ZSWIM9, KLHL36, ATP13A2, CNOT6, BMPR2, GKAP1, TRAK2, THBD, H4C16, ADAM28, TUBGCP5, FHOD1, CLNK, ATF2, NAA25, DPF3, LPAR6, LARP4B, DMAC2L, ELL, PGGT1B, ZNF148, C11orf71, MFAP4, CYB561D2, DCP1A, AHNAK2, EED, SERPINE1, PSD4, RDH10, MX1, SUN1

Column: pcbi.1010761.s009.xlsx-Epi_GEMs-V2983
Genes (42): IFIT2, RNF168, GTPBP2, TRAPPC14, QRICH1, ZNF585A, EPM2AIP1, HIF1AN, PHF21A, TLNRD1, TMEM127, SNX27, DXO, IRAK3, DDX51, MON1B, PHF2, BEST1, HMGB2, CD40, KLHL21, ARHGEF7, SERPINH1, RFWD3, PRKRIP1, FAM199X, DCUN1D1, PLVAP, BLTP3B, CPNE2, CARD11, PPP1R14B, RAB3GAP1, RIMKLB, ZNF333, OTUD1, GABPB2, PER1, TAB3, JAK3, IQCN, BCL9L

Column: pcbi.1010761.s009.xlsx-Epi_GEMs-V2984
Genes (46): KLRK1, ATG7, TBCCD1, DGLUCY, GTPBP10, ACSS2, LMNA, CAV1, TBC1D14, NPIPB15, GSTM3, ZBTB39, MAVS, CAMK2G, COG1, TCEANC, KCNJ2, SLC25A53, ZNF675, CSF1R, S100A2, INTS6L, CDKN3, ADCK1, ZNF345, OLFML3, SP140L, EID3, TAS2R4, PRRC2B, EPC2, SERPINE2, ZNF280B, VPS18, DHX37, CRISPLD2, PLAC8, ORC2, MMP10, FBXW11, SESN2, MTMR6, LY6G5C, XPA, MTA2, SKI

Column: pcbi.1010761.s009.xlsx-Epi_GEMs-V2985
Genes (42): JCHAIN, SETDB2, EIF4E3, TNKS2, ZNF253, TRIM23, KMT5C, GEM, ZNFX1, NAA30, HYCC1, GDPD1, TNFAIP2, COG8, POLK, TRIM8, AP2B1, SMIM1, SLC30A4, RNF220, CXCL14, PTPRS, KIAA0930, SLC22A15, KANSL2, SOCS7, ECHDC2, PLEKHF2, FZD10, KLRF1, UTY, MAP3K12, MAP2K6, ARL14EP, ZNF582, FIG4, TBC1D20, ZNF141, KLF10, SYNE1, BASP1, MYC

Column: pcbi.1010761.s009.xlsx-Epi_GEMs-V2986
Genes (43): MYBL2, NFX1, MPZL3, BACH1, NUMA1, S100A13, CCDC159, HERC1, EML4, TCTA, TIMD4, ZBTB14, SIN3B, ANKRD44, ATP7A, CHD1L, KIZ, KLHL25, PLCE1, ACLY, CXCR5, FABP4, ZNFX1, PLEKHA2, CLDN15, CCDC180, KMT2C, RASGRP1, CNOT11, ZSWIM9, SLFN13, CCDC82, TMEM140, PNPLA6, MRPL53, TSC22D1, PPFIBP1, CHERP, MRNIP, ANGPTL2, AGAP6, BAG3, LRRC32

Column: pcbi.1010761.s009.xlsx-Epi_GEMs-V2987
Genes (42): SLC39A9, MAP3K1, SUPT20H, GNA13, MDFIC, NPTN, ESM1, VMO1, REV3L, INPP5B, MTMR4, WDR76, BTAF1, RRP12, ADAT1, VWF, ECE1, SLC15A4, POLR2A, GMEB2, RREB1, MCM3AP, TESC, MTA2, SRGAP3, UBQLN2, RGS5, MBD5, IL1RAP, PPIP5K2, TRPS1, MTHFSD, TNK2, SLC6A6, TASOR, TNNC1, UBOX5, AGO1, ATAD2B, CDC42EP4, SLC8A1, MIOS

Column: pcbi.1010761.s009.xlsx-Epi_GEMs-V2988
Genes (43): POC5, HIF1AN, ATP6V1A, TAPBPL, LGALS7, LMTK2, CLDN3, DDX19A, FCHSD2, RERE, ZNF600, RAB24, CPSF2, BICD1, PPP1R3D, ALG11, DAAM1, CTCF, IGFBP3, C3orf38, ARRB1, NAA30, TRAPPC9, KLK8, WDR82, GCC1, DHRS3, ASPM, POU2F2, OAF, EPCAM, ZNF44, ACSS1, FYCO1, IST1, GCA, MANBA, PDLIM3, IRAK1, ABR, ABHD18, MPZ, LAIR1

Column: pcbi.1010761.s009.xlsx-Epi_GEMs-V2989
Genes (44): CDCA7, BRAF, SNAPC4, IL33R, COL8A1, FBXO31, DIO2, DIS3, NACC2, ESM1, ZNF316, KRT18, NFATC2IP, LIPA, CUX1, YTHDF3, CLASP1, EPS8, ZNF570, TRIM21, RHBDD1, SAMD8, RCBTB1, CEP170, ABHD2, ATAD2, H1-3, SEPSECS, BEST1, ICOSLG, TPRN, STRADB, PRRT2, KIFC2, ZBTB35, ZBTB1, VPS54, ARHGAP25, NLRP1, MDFIC, PCLAF, SDE2, C17orf67, SLC25A40

Column: pcbi.1010761.s009.xlsx-Epi_GEMs-V2990
Genes (43): HACD1, CTBS, PCNA, MICB, SAMD1, ABHD5, ARHGAP29, PPWD1, ADRB2, CCDC97, LTO1, IL33, CALCOCO1, NUFIP2, CLDN7, ZNF324, TMEM71, BKGD, PERP, FANCB, PHC3, CBX7, MCM3, FANK1, SLF2, CDKN2C, ARIH1, PRR5, LIMD1, SP3, APOL2, CHMP7, GNPAT, TSLIG2, EMILIN1, DSC2, SHC1, TMEM181, NOCT, ACAD8, RCN3, ZNF512, MYL11

Column: pcbi.1010761.s009.xlsx-Epi_GEMs-V2991
Genes (43): ATR, NFAT5, PDE12, CD226, ZNF550, BEX4, STRBP, NCALD, FAXDC2, ATG2B, KLC1, HVCN1, SGSM3, POLRMT, ITPRID2, FBN2, IFIT3, UBR4, KDM6A, LIMK1, TTC21B, SLC9A8, SIRPA, SRBD1, DCP2, ZNF611, PLEKHG2, SERPINE2, KRT8, ZNF891, FOXJ2, MON2, TGFA, NAA40, LRRC69, RNASE7, GIMAP6, ZNF665, SOS1, NFKBID, RBM41, RORA, LEAP2

Column: pcbi.1010761.s009.xlsx-Epi_GEMs-V2992
Genes (46): MOSPD2, ZRSR2, SS18L1, KMT2C, MPZL2, ANKHD1, GBP3, PFN2, NEK9, SLC24A1, ZNF765, PLB1, PTPRE, AKAP8L, AMFR, EEIG2, CCDC159, RBM34, DMTF1, RBM22, TNIP3, ARL14EP, STAU2, EXOC3, KRT81, SLC18A2, FIBIN, ZNF419, USP38, IQSEC1, SNAI2, MAN2A1, PIP5K1B, TULP4, CAMK2D, FAM110D, STRADB, KMT5B, TRIB2, SERTAD2, MYO15B, ITPR2, THRA, FEM1C, FHIP2B, SYNC

Column: pcbi.1010761.s009.xlsx-Epi_GEMs-V2993
Genes (43): NRL, TYMP, HIP1R, TULP4, NFIL3, TYK2, SLC8A1, FAM117B, ZNF790, DUSP4, WDR82, IER2, ANGPTL4, ZNRF2, PRR14, SAXO6, SH3BP2, AJM1, WDR37, RBM15, DAPP1, MARK2, ZNF799, RNF19B, TRAPPC14, KLHDC10, AP4B1, EXOC6, TMEM127, CLSTN1, CNKSR3, ZMYM5, TMEM154, TMEM144, ALDH1A1, DCAKD, SMAD9, RNF214, PRXL2A, SERPINI1, KIAA0513, MOAP1, DXO

Column: pcbi.1010761.s009.xlsx-Epi_GEMs-V2994
Genes (47): CLCA2, OTUD7B, CACNB1, NACC2, LLGL2, IVL, PELI3, VPS13D, PDE7A, ANKRD27, RIPOR2, PLAC9, AMPD2, YTHDF1, KRT81, ZNF891, SOX4, MGRN1, ARK2C, GIGYF1, FAM13B, PIK3AP1, NAF1, LILRA2, ESM1, CXXC5, KIF20B, GDF15, FEM1A, CXCL13, CAPN10, STX16, ATXN7L1, CD38, S100A14, PRDM8, DENND1B, KANSL3, EHBP1L1, MMEL1, HHEX, PERP, ZNF561, KRTDAP, TTC21A, TBC1D10B, AREG

Column: pcbi.1010761.s009.xlsx-Epi_GEMs-V2995
Genes (46): HDAC7, ASS1, SFXN5, ABRAXAS1, CNNM3, PHF8, ZNF786, HINFP, ZNF566, IDE, ZNF91, TRIM46, RNF103, SRCAP, C2CD3, SPRR2F, DUSP10, GSAP, KBTBD3, DCAKD, HELB, SPTLC2, TIPE1, AMFR, AGO2, TBC1D24, UBE4B, FYRD1, PRCP, PACS1, ATG16L1, SOX9, DHX8, IFI30, PADI2, GPNMB, EMB, APOD, SERPINE2, CCDC28A, FBXO33, SLC15A4, LRRK2, SFXN3, FAM228B, CDK13

Column: pcbi.1010761.s009.xlsx-Epi_GEMs-V2996
Genes (41): PDE9A, ETV3, SLC4A8, MFAP4, PHLDB3, ABCA5, PHTF2, ACSF3, ZFX, NTRK2, SMARCC2, MKI67, PLEKHM1, CAMK1, RASSF6, ARHGAP12, SLC7A6OS, ADPRM, AKR1B10, WASHC2C, CCNL2, PROX1, KIF2A, TRIM8, KCTD18, ECD, ATP6V1E2, CYTH3, EPC2, HSPA1L, CALCOCO1, ZNF677, ZNF480, CAVIN1, MAP3K8, WNT10A, LTF, AEBP2, UMAD1, TRPV2, RPS6KA4

Column: pcbi.1010761.s009.xlsx-Epi_GEMs-V2997
Genes (44): COL1A1, PHC2, RPL23A, PDPK1, CDK12, OXNAD1, GIGYF1, ABCC1, RNF111, WNT5A, TRAF3, CLCN6, RBM48, RENBP, ZKSCAN3, DCUN1D1, CNOT9, SVIL, RCAN1, RIMKLB, RMND5A, MBD3, SF3B3, DNAJA4, MKNK2, DTNBP1, SCLT1, ALDH2, PIKFYVE, JADE1, LYNX1, NKAPD1, ATG16L2, TTC21B, NCF4, TRIP12, KLHL6, CLEC11A, INKA2, CGAS, TMT1A, BBC3, KANSL1, TIAM1

Column: pcbi.1010761.s009.xlsx-Epi_GEMs-V2998
Genes (44): ZNF736, MPRIP, ARMC5, CHD7, SEMA7A, TAPT1, PPP2R5A, USP36, TXNRD1, MTHFR, ZNF592, ZNF587, ZNF274, CLCN6, TDO2, SLC15A4, LRRC2, ISLR, LGALS9B, CAAP1, HDIP1, CCDC80, SPMIP8, GCNT4, SNX9, PDZK1IP1, ZNF347, CHERP, ELL2, SBSN, KLK6, KBTBD7, MFGE8, CCNL2, PALM, HUWE1, BMF, RIPK3, STX1A, DDX10, SNIP1, MMP17, GPM6B, GPALPP1

Column: pcbi.1010761.s009.xlsx-Epi_GEMs-V2999
Genes (43): SPEN, PSAP, RANBP10, KCTD7, KRT17, SPOPL, APOOL, COCH, AKT2, ZBED4, MORC3, ITPRID2, CD8A, TIRAP, DGAT2, RBP1, TRIM66, NCOA2, PPP1R21, ZKSCAN8, MTMR9, SLC24A1, NRAS, TOM1, ATP5MGL, LAMB1, MTF1, NFATC2IP, RALGDS, FKBP15, TBC1D15, GM2A, LY96, SEL1L3, OTULIN, ATP6V0A1, C2CD5, INSR, ZFP91, NR2C2, RAD17, HEPHL1, RLF

Column: pcbi.1010761.s009.xlsx-Epi_GEMs-V3000
Genes (44): ZAP70, RNF38, MAN2B2, ACYP2, ACRBP, FHL3, SEC24D, DMTF1, PECR, COL19A1, CRACR2A, CREM, ATP11A, GJA4, BAZ2B, LCORL, CAV2, WDFY1, ZNF354B, FLOT2, TIFA, MBTD1, MBOAT7, POMT1, SERTAD2, CYB5D1, PRRC2A, CIPC, SGMS1, ADAT1, CREB3L2, REC8, DGKA, PRXL2A, LHPP, RAPGEF6, PRIMPOL, RETREG3, LRCOL1, ASF1A, NACA2, TAF6L, NCALD, DPP8

Column: pcbi.1010761.s009.xlsx-Epi_GEMs-V3001
Genes (44): C12orf76, TBC1D9, SOSTDC1, ACCS, CBLL1, CXCR3, CSNK2A2, GOLGA8A, SRGAP2C, LYZ, ZNF564, FBXO42, USP21, KDM1B, RSAD2, ARHGEF6, AFTPH, ARHGEF3, ZCCHC10, LYL1, ANAPC1, CD83, MIA2, FHIP2A, ATR, PLIN2, NEU3, ZNF549, TM7SF2, KRT13, MFAP5, SF3A2, MACIR, MROH1, IL12RB2, SNX30, PRKCA, WDR11, DAAM1, LIG4, DNAJB4, PGGT1B, GRHL1, FBXO41

Column: pcbi.1010761.s009.xlsx-Epi_GEMs-V3002
Genes (46): GPATCH2L, LSM14B, NEK4, SELENOP, ZNF528, IFITM10, CABIN1, TTC9, PRKCB, TTYH3, AGTPBP1, CLEC2D, DIABLO, LRRC8B, LGMN, PAQR8, MXI1, SIRT1, TDRD3, UBE3D, MDFIC, PLCE1, TRIM11, TRAPPC8, SPATA13, RNF103, ZCCHC8, ZNF790, CPA5, VEGFA, ZNF611, SEMA6A, YBEY, ADPRM, SLC7A5, ZHX3, ENGASE, ANGPTL4, TIMP1, LILRB3, MICAL1, UHRF2, CTTN, INPP4B, MFAP2, THEM4

Column: pcbi.1010761.s009.xlsx-Epi_GEMs-V3003
Genes (44): GPATCH1, ARHGEF2, CAPG, PHKA2, TMEM106B, FBLN5, FIG4, SLC7A5, ETFDH, CREB1, CTSO, PTP4A3, ASRGL1, RAB3D, DENND11, CCDC152, LRCH3, TMEM62, LAMB3, SLC2A1, BCL9L, SS18L1, SPIB, KLF10, ACBD4, PAQR7, TRUB1, SELENON, HIF1AN, CBR4, ARID2, RB1, ICOSLG, CD34, AREG, CHRNE, PRSS8, SBF2, MMGT1, ZNF551, GRIPAP1, IL10, NKRF, TNFRSF4

Column: pcbi.1010761.s009.xlsx-Epi_GEMs-V3004
Genes (44): ERGIC1, USPL1, IL9R, C21orf91, NLRX1, APBB3, PRKAR2A, ARHGAP26, DENND1C, ZBTB32, PELI1, CCSAP, CASP10, CD226, CYP3A5, MLC1, ORAI2, INPP5F, STK38L, THBS4, ABR, HINFP, GMPR, CLDN15, IL17RB, ATP11B, GTPBP1, TRPM7, IKZF5, IGFLR1, USP25, NR2F2, SACM1L, MINDY1, GCHFR, RARRES1, CRIM1, GRAMD4, HK2, CD40, TOP2B, ECD, TMCO6, ZNF395

Column: pcbi.1010761.s009.xlsx-Epi_GEMs-V3005
Genes (41): DNMT3A, PRKAB2, RUNX3, NBPF9, CLU, PAXIP1, EMILIN2, MROH8, TNFRSF13C, FBXL4, FAM13A, DUOX2, USP21, ZNF689, EXOSC6, ABCC10, TCIM, R3HDM1, SPNS3, MMGT1, RUBCN, PHACTR4, GSDMB, ATXN2L, GOLGA8B, OLFML3, ZNF117, S100A13, SPTSSB, ARHGEF26, STX16, ARL17A, ZBED6, BLNK, PHKB, PGAP3, TOB2, HBB, MARK2, ECM2, STX11

Column: pcbi.1010761.s009.xlsx-Epi_GEMs-V3006
Genes (42): KDM7A, NECTIN4, MORC3, CDC20, ZNF395, ZNF345, KCNQ1, POGK, ZNF721, BHLHE40, CITED2, CCDC82, SERTAD3, TMLHE, CEP135, CACNA2D3, SBF2, SLC60A2, TTC13, ETNK1, LILRB4, POGZ, RESF1, OAF, SLC10A7, USP24, COL15A1, HERC2, UNKL, ATAD2B, LYRM1, GAS1, ACKR3, LPIN2, KCTD20, STMN1, LRRC17, VPS13B, ZNF230, CCDC97, PPM1F, TUT7

Column: pcbi.1010761.s009.xlsx-Epi_GEMs-V3007
Genes (45): ZFP62, ZNF595, PIBF1, DPP8, CAPN15, DSE, FMO4, SIRT1, LGALS3BP, NIBAN1, TIAM1, CLEC12A, SPAG9, CYB5D2, TNFSF12, LATS1, KIR2DL1, NPL, BOD1L1, B3GNT2, KLHL17, RBM48, LMNA, MFSD11, AP1G2, TBC1D19, TMEM181, SLC9A8, PCED1B, FAM117B, TMEM106B, MAP4K2, TRIP12, NRDE2, RASA1, DERL3, TRABD2A, TMEM156, PIAS2, MAML2, DNAJB1, ZBED5, PIK3CB, SEC16A, VPS11

Column: pcbi.1010761.s009.xlsx-Epi_GEMs-V3008
Genes (46): GSK3B, IGSF8, SFR1, SRGAP2B, NR2C2, NCF1, TSPYL2, BAHD1, TATDN2, WDR89, LTF, ADCY4, B3GAT2, MIA2, ZNF75D, RPA4, DUSP16, SLC2A1, SLCO4A1, C17orf67, SPAG9, MPZL3, ICOS, COX7A1, SOCS5, TRMT10B, RNF214, RNF41, MAN2B2, INTS4, SH2D1A, RNF6, TRAF6, SECISBP2L, ZZEF1, ANGPT2, CCNG2, RARA, RAMP2, HUS1, RABL2A, LRRC37A2, TPCN1, DGLUCY, CASP2, CACUL1
